Paper: PMC5378175 (part 6 of 7)
Source: Rummagene, which extracts columns of genes from supplementary tables. Genes are given as human symbols even where the study used another organism, and not in the table's order.

Column: supp_gr.198044.115_Supplemental_Table_S2.xls-Supplemental_Table_S11-Supplemental_Table_S11_The_four_types_of_zygotic_genes_identified_in_the_individual-sample_dataset
Caption: Supplemental Material
Genes (449): ABCB8, ABHD4, ABRACL, ACOX2, ACP6, ACSL6, ACTB, ACTN1, ADAM9, AFG1L, AHNAK, AIDA, ALDH1A1, ALDH4A1, ANPEP, ANXA2, ANXA3, ANXA6, AP1G2, AP1S1, AP5B1, APBB1, APLP1, APOA1, APOC1, APOC3, APOE, APP, AQP11, ARHGAP1, ARL4C, ARMCX1, ARMCX3, ARRDC3, ARSA, ASAH1, ASS1, ATP11A, ATP12A, ATP5PF, ATP6V0D2, ATP6V1B1, ATP6V1B2, ATP8B2, BAHD1, BEX3, BPHL, BRWD1, C11orf52, C1orf115, C2orf72, CAD, CADM1, CALD1, CAMK2D, CAPN5, CAST, CATSPERZ, CBS, CCKBR, CD24, CDHR1, CDK6, CDX1, CITED2, CLDN3, CLDN7, CLIC1, CLTC, CMTM3, CMTM7, CNPPD1, COL4A2, COMTD1, CORO1B, CRIPTO, CRTAP, CST3, CTBP1, CTNS, CTSA, CTSE, CYP1A1, DAG1, DCXR, DDIT4L, DECR1, DEGS1, DENND4B, DEPDC1, DEPP1, DHCR24, DHRS3, DNMT3B, DPPA5, DSC2, DUSP4, DUSP6, E2F7, E2F8, EDEM1, EDEM3, EEA1, EFS, EHHADH, ENPEP, EPB41L1, EQTN, ERBB3, ERGIC1, ESD, ESYT1, ETNK1, ETV4, EXPH5, FABP3, FAM3A, FAM89A, FAR1, FAXC, FBXO4, FBXW4, FES, FKBP11, FLNB, FN1, FNBP1L, FNIP1, FOSL2, FRMD8, FSTL1, FUCA1, FUCA2, FUT4, FUT6, FYB1, GADD45G, GALE, GALNT6, GATA2, GATA3, GATA4, GATD3, GCLC, GCN1, GGCX, GLTP, GM2A, GPR15LG, GRN, GSDMD, GSN, HAND1, HEBP1, HINT1, HMGCS1, HNF1B, HOOK2, HPGD, HPS5, HSD17B1, HSD3B1, HSPB8, HTATIP2, IFI27L2, IFITM2, IFITM3, IGF1, IGF2R, IGFBP6, IGSF3, IL18BP, IMMP2L, INAVA, INSIG1, ISYNA1, ITGAV, ITGB5, IVNS1ABP, JCAD, KANK4, KAT6B, KCNMB4, KHNYN, KIAA1217, KIF21A, KLF6, KRT18, KRT19, KRT8, KRTCAP2, KRTCAP3, LACTB2, LAMA1, LAMB1, LAMC1, LARGE2, LARP1, LEP, LHPP, LIPH, LPIN1, LRP1, LRPAP1, LTBP1, LY6E, LY6G6C, LYPLA2, LZTR1, MAB21L3, MAGED2, MALT1, MAN1B1, MAN2A2, MAN2C1, MAP4K3, MAPKAPK3, MAVS, MCU, MCUR1, MDK, MEAK7, MEMO1, MERTK, MESD, MET, MFGE8, MGST1, MGST2, MICAL1, MICALL1, MIMS2, MNMIP1, MOV10, MPST, MT1B, MT1F, MT1H, MT1M, MT2A, MYL12B, MYL9, MZT2B, N4BP3, NAGA, NAPRT, NBEAL2, NDST2, NDUFA6, NEK9, NELFB, NFKB1, NIM1K, NIPSNAP3A, NME3, NNT, NOSTRIN, NRM, NUCKS1, NUP210, NYNRIN, OBSL1, OPLAH, P4HB, PACSIN3, PAOX, PAQR8, PAXX, PCYT2, PDCD4, PDGFC, PDIA3, PDLIM5, PEBP1, PERP, PGF, PHACTR2, PHLDA1, PKD1L2, PKP4, PLA2G4B, PLAC8, PLCD1, PLEC, PLEKHA6, PLLP, PLPP3, PLXNB1, PMEPA1, POMGNT1, PPFIBP1, PPIH, PPP1CB, PPP1R13L, PRCP, PROM1, PROS1, PRPS2, PRSS8, PSAP, PSMB4, PSME1, PSME2, PTBP3, PTPRF, PXMP2, PYCARD, PYCR1, QPCT, RAB11A, RAB11FIP5, RAB13, RAB25, RAB3IL1, RAI14, RALGAPA2, RAPGEF2, RARRES1, RASSF4, RCN2, RGL2, RHBDD3, RHOBTB1, RHOV, RIPK4, RNF43, RTKN, S100A10, S100A14, S100A16, S100A6, S100P, SACK1B, SACK1D, SACK1H, SAPCD2, SAT2, SCARB2, SCRN2, SDC4, SEPTIN11, SEPTIN9, SERPINB9, SERPINH1, SGSM2, SH3BGRL, SH3BGRL2, SH3BP4, SH3D19, SHBG, SHISA5, SIGIRR, SLC12A3, SLC12A7, SLC13A5, SLC15A2, SLC19A3, SLC25A13, SLC25A23, SLC25A24, SLC25A43, SLC2A1, SLC30A2, SLC38A10, SLC38A2, SLC39A11, SLC39A8, SLC40A1, SLC44A2, SLC44A3, SLC51A, SLC7A3, SLC7A4, SLC7A7, SLCO2A1, SLCO2B1, SMAD7, SMAGP, SMCO4, SMPD1, SMPD2, SNAP23, SNX7, SOCS3, SOX17, SP8, SPAG7, SPARC, SPINT1, SPNS1, SPRY2, SPSB4, SREBF1, SS18, STK11IP, STK26, STRN, STS, STXBP2, SUCLG2, SUMF1, SUN2, SZT2, TACSTD2, TAP1, TAX1BP3, TBC1D5, TBX3, TDG, TET2, TFCP2L1, TMEM120A, TMEM144, TMEM14C, TMEM256, TMTC4, TNFRSF12A, TNFRSF1A, TNK1, TP53, TP53I3, TPCN2, TPI1, TPP1, TRAPPC6A, TSPAN15, TSPAN4, TST, TTC31, TTC39B, TXNDC12, TXNDC17, UBE2J1, UBR4, UBXN2B, UQCR11, USP24, USP43, VEGFB, VGLL1, WBP1L, WDR81, WNT16, XAGE3, ZBED5, ZC3H12A, ZFP36L1, ZNF219, ZNF697

Column: supp_gr.198044.115_Supplemental_Table_S2.xls-Supplemental_Table_S11-Unnamed_1
Caption: Supplemental Material
Genes (925): AARS2, ABCA1, ABCE1, ABITRAM, ACAA2, ACAT1, ACBD6, ACLY, ACP1, ACSL4, ACTR8, ACY1, ADCK5, ADD1, ADIPOR2, ADK, ADNP, ADNP2, ADSS2, AEBP2, AFTPH, AGPAT5, AHCYL1, AHR, AIF1L, AIMP1, AK3, AK4, ALDH3A2, ALG14, ALG5, ALG6, AMT, ANAPC16, ANAPC4, ANAPC5, ANKRD28, ANP32A, ANXA8, AP1G1, AP3M1, AP4E1, AP5Z1, APBB3, APEX1, APLP2, APMAP, APOBEC3G, APTX, ARF6, ARFGEF1, ARFIP2, ARFRP1, ARHGAP11A, ARK2N, ARLN, ARMC10, ARPC1A, ARPC1B, ARPC3, ARRB1, ARRDC4, ASH2L, ASNSD1, ATAD1, ATAD3A, ATG10, ATG12, ATP11C, ATP23, ATP5F1B, ATP5F1C, ATP5F1D, ATP5MC3, ATP5ME, ATP5MF, ATP5MJ, ATP5PO, ATP6V1A, ATXN7L3, AUH, AURKB, AXIN1, BASP1, BCAP29, BCAT1, BCL2L14, BEX1, BEX2, BEX4, BLOC1S2, BORCS6, BPNT2, BRMS1L, BSPRY, BTBD1, BTG3, C11orf68, C2orf69, C3orf52, C6orf120, C6orf62, C8orf82, C9orf40, CAB39, CACYBP, CAMSAP2, CANX, CAP1, CAPG, CAPZA2, CASC3, CASP6, CBX3, CCDC47, CCNC, CCND3, CCT4, CCT7, CD46, CD53, CDC123, CDC23, CDC73, CDKN1B, CENPB, CETN2, CFDP1, CHCHD1, CHCHD4, CHCHD5, CHDH, CHID1, CHM, CHML, CHMP2A, CHMP5, CHORDC1, CIAO2A, CIAO3, CIBAR1, CISD2, CLBA1, CLK1, CLK4, CMSS1, CNDP2, CNEP1R1, CNPY2, COG3, COPRS, COPZ1, COQ7, COX11, COX15, COX18, COX4I1, COX6B1, COX7A2, CPNE3, CPOX, CREB1, CREM, CSAD, CSE1L, CTAG1A, CTBP2, CTNNAL1, CTSK, CTSL, CUL4A, CXADR, CYB5R1, CYP11A1, CYP26A1, CYP51A1, DAB2, DCAF10, DCPH1, DDOST, DDX17, DDX21, DDX51, DENND10, DHFR, DHRS13, DHX15, DHX29, DHX35, DLC1, DMAC1, DNAJC15, DNAJC25, DNAJC5, DND1, DNMT3L, DNPH1, DPH7, DPP4, DPPA2, DRAM1, DTYMK, DUS1L, DUS2, DUSP11, DUSP3, DYNC1LI1, DYRK2, E2F3, EAPP, EBPL, ECHDC1, EGLN1, EID1, EIF2S2, EIF2S3, EIF4E, EIF4EBP2, ELF2, ELF3, ELF4, EMC10, EMC4, EMG1, EMP2, EN2, ENDOD1, ENPP4, ENTPD6, EPCAM, ERCC6, ERLEC1, ERLIN2, ESRRG, ETF1, EWSR1, EXOSC5, EXTL2, F2RL1, FAABTP, FAAH, FABP5, FAM162A, FAM193B, FAM216A, FAM219B, FAM91A1, FASTKD2, FASTKD3, FBLN1, FBXO11, FBXO21, FBXO28, FBXO31, FBXW11, FCGR2B, FCSK, FEN1, FGFR1, FHL3, FKBP3, FKRP, FKTN, FOLR1, FOXH1, FOXM1, FZD5, G2E3, G3BP1, GABARAPL1, GALC, GALNT10, GAN, GANAB, GAR1, GART, GAS2L1, GATAD1, GATB, GATC, GBA1, GCAT, GDE1, GET4, GFM1, GFUS, GGA2, GIN1, GJA1, GK5, GLRX2, GLT8D1, GLUL, GLYCTK, GMPPB, GNPNAT1, GOLM2, GPD2, GPRC5B, GRB2, GRPEL2, GSTO1, GSTP1, GTF2A1, GTF2H2, GTF2H4, GTF2I, GUF1, GXYLT1, GZF1, H2AJ, H2AZ2, H4C3, HARS2, HAT1, HAUS2, HDDC3, HDGFL3, HDHD5, HEATR6, HEBP2, HERPUD1, HEXA, HGH1, HIKESHI, HIP1, HK1, HK2, HMBS, HMGB1, HMGN1, HMGXB3, HNF4A, HNRNPA0, HNRNPC, HSD17B10, HSD17B11, HSD17B8, HSP90AB1, HSPA13, HSPE1, IDH3A, IFITM1, IFRD2, IL10RB, IL17RB, IL1B, IL6, IL6R, IL6ST, INTS11, INTS13, IPO11, IPO5, IPO9, IRF2BP2, IRF3, ITFG1, ITM2B, ITPA, ITPKA, ITPKC, JKAMP, KCTD18, KCTD20, KCTD6, KDM3B, KDM4C, KGD4, KIAA0232, KIAA1143, KIT, KLF5, KLF9, KLHDC8B, KPNA1, KPNA4, KRAS, LAMP1, LAMTOR2, LAMTOR3, LAP3, LAPTM4B, LATS2, LBR, LDHA, LEPROTL1, LHFPL4, LIN28B, LLPH, LMAN2L, LPAR2, LRIF1, LRRC14, LRRC58, LSM4, LSM5, LSM7, LYPLA1, MAGED1, MAGEF1, MAGOHB, MANBAL, MAP2K6, MAP3K1, MAP3K2, MAPK14, MARCHF9, MARCKS, MATR3, MBD2, MBD3, MBTPS1, MCEE, MCL1, MCRS1, MDH2, MECR, MEF2A, METAP1, METTL13, MICOS10, MICOS13, MICU1, MIEF2, MKI67, MLF2, MLH3, MMADHC, MMP15, MOB3B, MOCS3, MOGAT2, MORC4, MPHOSPH6, MPI, MPLKIP, MRPL1, MRPL23, MRPL24, MRPL28, MRPL30, MRPL34, MRPL35, MRPL4, MRPL42, MRPL47, MRPL48, MRPL51, MRPL53, MRPL58, MRPS10, MRPS17, MRPS23, MRPS27, MRPS28, MRPS30, MRPS33, MRPS35, MRPS5, MSN, MTA2, MTERF1, MTERF4, MTFMT, MTHFD1, MTHFD1L, MTX2, MYD88, MYDGF, MYH9, MYL12A, MYL6, MYORG, MZT1, N4BP1, NAA38, NAA50, NADK2, NAGLU, NANOG, NDFIP2, NDN, NDUFA13, NDUFAB1, NDUFAF4, NDUFAF5, NDUFAF6, NDUFB3, NDUFB4, NDUFB6, NDUFB8, NDUFC1, NDUFS1, NECAP1, NEK6, NEURL4, NF2, NFE2L1, NFKBIL1, NGEF, NIF3L1, NIT2, NKRF, NME1, NMI, NMNAT1, NONO, NOP16, NPC2, NPLOC4, NR2F6, NRDC, NSF, NSMAF, NSUN3, NT5C2, NUDT16L1, NUDT4, NVL, OLA1, OMA1, OSGEP, OSGIN2, OTUD6B, OTULIN, P4HA2, PAAF1, PACSIN2, PAGE2B, PALM2AKAP2, PAPOLA, PAXBP1, PBLD, PCDH1, PCED1B, PDCD11, PDCD2L, PDXK, PEA15, PEMT, PFAS, PFDN2, PFDN6, PFKFB4, PFKL, PGA4, PGAM1, PGK1, PGLS, PHETA2, PHIP, PIERCE2, PIGG, PIGO, PIGQ, PIP4K2C, PKP2, PLCXD1, PLEKHJ1, PLOD1, PLPP2, PLS3, POGK, POLE2, POLR2E, POLR2F, POLR2J, POLRMT, POMP, POU5F1, PPA2, PPARGC1B, PPIA, PPID, PPIL1, PPIL3, PPM1J, PPP1R16A, PPP1R21, PPP1R26, PPP1R8, PPP2CB, PPP2R5E, PPT1, PRDX4, PRIM1, PRKAB2, PRKCI, PRKDC, PRKX, PROSER2, PRPF39, PSMA1, PSMB10, PSMB2, PSMB3, PSMC3, PSMC6, PSMD12, PSMD2, PSMD7, PSME4, PTAR1, PTGR1, PTGR2, PTPA, PTPN12, PTRH1, PURB, PUS3, PWWP2A, QDPR, QRSL1, RAB9A, RABGGTB, RAMAC, RANBP1, RAP2B, RBAK, RBBP9, RBM12, RBPMS, RCC1, RCN1, RDH10, REEP5, RELCH, REX1BD, RFXAP, RHOT2, RIDA, RIN2, RLIM, RNASE9, RNASEH2B, RNF6, RNFT2, ROMO1, RPAP3, RPF2, RPL11, RPL14, RPL17, RPL19, RPL21, RPL23, RPL31, RPL34, RPL36AL, RPL37, RPL6, RPP25L, RPRD1B, RPS27A, RPS6KA1, RPS6KA3, RPS7, RPSA, RRN3, RRP15, RUFY3, RUVBL1, RWDD3, SACK1F, SAMD8, SAP30L, SARAF, SCAND1, SCD, SCHIP1, SCP2, SCPEP1, SDHC, SDHD, SDSL, SEC11C, SEC23A, SEC61G, SENP2, SEPHS1, SEPHS2, SEPTIN7, SERAC1, SESN1, SF3B6, SFT2D1, SFXN1, SFXN4, SGPP1, SH2D3A, SH3GL3, SH3RF1, SHLD2, SHMT2, SINHCAF, SIPA1L2, SKIC3, SLC16A9, SLC18B1, SLC25A15, SLC25A29, SLC25A37, SLC26A2, SLC2A11, SLC30A5, SLC33A2, SLC35A4, SLC35B2, SLC35B3, SLC37A3, SLC37A4, SLC38A9, SLC39A1, SLC39A13, SLC3A2, SLC47A1, SLC4A5, SLC5A10, SLC66A3, SLC6A8, SLC7A2, SLCO1A2, SLCO4C1, SLIRP, SLMAP, SMAD4, SMARCE1, SMC1A, SMCHD1, SMDT1, SMIM1, SMIM13, SMPDL3A, SMUG1, SNRNP200, SNRPD2, SNRPE, SNRPG, SNX18, SNX2, SNX3, SNX6, SOCS2, SPAG9, SPCS1, SPCS3, SPG11, SPG21, SPHK1, SPPL3, SPRYD3, SPSB2, SPTLC2, SPTSSA, SRSF5, SRXN1, SSNA1, SSR3, SSR4, ST13, ST3GAL6, STAG2, STAU2, STEAP3, STK17A, STK25, STMN1, STOM, SUCLA2, SUMO3, SUPT16H, SUZ12, SYNJ2BP-COX16, SYPL1, TAGLN2, TARBP1, TARDBP, TARS1, TATDN1, TBL1X, TCEA1, TCF7L1, TCP1, TEDC1, TEP1, TEX261, TFB2M, TGFBR1, TGS1, THRAP3, THUMPD2, TIA1, TIAL1, TIMM8A, TIMMDC1, TIPRL, TLE3, TM9SF3, TMA16, TMA7, TMBIM1, TMBIM4, TMED2, TMED4, TMED7, TMEM126A, TMEM126B, TMEM150C, TMEM161B, TMEM167A, TMEM176B, TMEM208, TMEM250, TMEM263, TMEM33, TMEM37, TMEM45B, TMEM47, TMOD3, TMT1B, TMUB2, TNFRSF21, TNS3, TOMM20, TOMM6, TOP1MT, TPCN1, TPM2, TPM4, TRAF4, TRAPPC3, TRIB1, TRIM27, TRIM5, TRMT10A, TRMT61A, TRNAU1AP, TRNP1, TSLIG3A, TSPAN13, TSPAN17, TSPAN6, TSR3, TTC27, TTC7A, TTL, TWF1, TWF2, TXN, TXNDC5, TXNRD2, U2AF1, UBA1, UBA3, UBASH3B, UBE2B, UBE2E1, UBE2E2, UBE2V2, UBE3C, UBL4A, UBP1, UBQLN4, UBXN8, UCHL5, UCP2, UFD1, UFSP2, UNC50, UPP1, UQCR10, UQCRB, UQCRH, URB2, URI1, USP28, UTP25, UTP3, VCL, VCP, VMA22, VPS29, VPS36, VWA1, WASHC5, WDR3, WDR36, WDR43, WDR77, WDR89, WEE1, WWC1, XPNPEP1, XPO1, XPO4, YARS1, YIPF3, YWHAZ, ZC3H11A, ZCCHC9, ZDHHC17, ZDHHC20, ZDHHC24, ZDHHC9, ZFAND1, ZFP36L2, ZFP57, ZMYND8, ZNF140, ZNF213, ZNF23, ZNF232, ZNF24, ZNF267, ZNF32, ZNF322, ZNF367, ZNF480, ZNF605, ZNF613, ZNF623, ZNF644, ZNF83, ZSCAN16

Column: supp_gr.198044.115_Supplemental_Table_S2.xls-Supplemental_Table_S11-Unnamed_2
Caption: Supplemental Material
Genes (562): ABCF2, ABT1, ACTG2, ACTR2, ACTR3, ADAP2, AEN, AKAP12, AKAP5, AKAP8, ANKDD1B, AP4M1, ARCN1, ARGFX, ARGLU1, ARL10, ATF3, ATG2A, ATOSB, ATP1B3, ATP5MK, ATXN3, AXIN2, AZIN1, BAK1, BCL2L15, BCLAF1, BCOR, BEND3, BIK, BTG1, BZW1, BZW2, C1D, C1QBP, C5orf24, C5orf63, CACNB3, CAND1, CBX5, CCDC90B, CCNYL1, CDAN1, CDCA7, CDK4, CDK5RAP2, CDKN2AIP, CDV3, CEP43, CERS5, CFLAR, CHCHD10, CHMP4A, CHP1, CKMT1B, CKS2, CLASP2, CLDN4, CLDN6, CLNS1A, CLP1, CLUH, CMPK1, CNIH1, COA5, COA6, COL27A1, COX5A, COX7B2, COX7C, CPSF7, CRIP1, CRIPT, CRLF3, CSKMT, CSTF3, CTCF, CTDSP1, CTH, CTSS, CTSV, CWC15, CXorf49, CYB5R4, DCTN5, DDAH2, DDX18, DHRS7, DHX16, DHX9, DIS3, DIS3L, DLAT, DLD, DMTF1, DNAAF10, DNAJC10, DNAJC21, DOCK7, DPM1, DPRX, DRAM2, DUS4L, DUSP1, DUSP12, E2F2, E2F6, EAF1, EBNA1BP2, EED, EEF1B2, EEF1G, EFNA1, EFNA4, EGFL8, EIF3A, EIF3J, EIF3K, EIF3L, EIF4A1, EIF4B, EIF4G1, EIF5, ELMOD3, ELOC, EMC2, ENAH, EPHX3, ERH, ERVMER34-1, ESRP2, EXOC5, EXOC6, EZH2, FAF2, FAM151A, FASTKD4, FAU, FBXL12, FGFR2, FGFR3, FIS1, FUBP3, FUNDC1, G3BP2, GALM, GAST, GCC1, GDF15, GET3, GLUD1, GNAI2, GNB4, GNG5, GNL3L, GOT1, GPATCH3, GPR82, GSPT1, GTPBP2, GTPBP3, H2AZ1, HBS1L, HDAC1, HDAC2, HDDC2, HDGF, HEY1, HNRNPA1, HNRNPA2B1, HNRNPA3, HNRNPAB, HNRNPD, HNRNPDL, HNRNPH1, HNRNPH3, HNRNPL, HNRNPR, HNRNPU, HPDL, HSPA5, HSPA8, HSPA9, HSPD1, HSPH1, HYAL1, HYPK, IARS1, IGF2BP1, IGFLR1, IKZF5, IL17F, IMPDH1, INO80C, INTS6L, IPO4, IREB2, ISG20L2, ITFG2, ITGB7, KBTBD8, KDM2B, KDM5B, KHDC1L, KHDC4, KITLG, KLF10, KLF3, KLF4, KLF8, KLHL24, KNCN, KRABD1, KTI12, L1TD1, LASP1, LAX1, LDAF1, LDHB, LDLRAD2, LIAS, LIN28A, LIN7C, LPCAT3, LPGAT1, LRRC57, LSM12, LYN, LZTS3, MAGEA4, MAGEB1, MAGEB2, MAK16, MALSU1, MAP1LC3B2, MAP3K7, MAP3K8, MARCKSL1, MARF1, MAX, MCM10, MCMBP, MED1, MED21, METAP2, METTL2A, MFN2, MGAT2, MLEC, MMGT1, MOAP1, MPV17L, MRPL49, MRPL50, MRPL52, MSANTD2, MSX2, MVB12A, MYC, MYCN, NCOA4, NDUFS4, NFE2, NIP7, NIPA1, NOP14, NOTO, NPM1, NR5A2, NRBF2, NSD1, NUCLEOLIN, NUDT13, NUP50, NXT2, ORMDL2, OSBPL9, OVOL2, PAGE5, PAK2, PANK3, PCMT1, PCSK7, PDCL3, PDE12, PDHB, PDK4, PFDN5, PFN1, PHLDA3, PIGS, PIK3CB, PLAU, PLD2, PLIN2, PLXNB2, PMAIP1, PNN, PNO1, PNPT1, PNRC1, PNRC2, POLR1C, POLR2B, POLR2L, PPA1, PPARA, PPP2CA, PPP2R5B, PPP4R3A, PRELID3B, PRNP, PRP4K, PRPF38A, PRPS1, PRR13, PRR23B, PSAT1, PSMB6, PSMG1, PTER, PTMA, PTP4A1, PTPMT1, PTPN14, QNG1, RAB11FIP1, RAB21, RAB24, RACK1, RAD51AP1, RAF1, RAN, RANBP6, RAPGEF5, RASSF7, RBIS, RBM28, RBM3, RBM39, RBM8A, RBMX, RECQL, RHOA, RHOB, RIMOC1, RNF125, RNF138, RNF40, RNPEP, RPE, RPL10, RPL10A, RPL12, RPL13, RPL13A, RPL15, RPL18, RPL18A, RPL22, RPL22L1, RPL23A, RPL24, RPL26, RPL26L1, RPL27, RPL27A, RPL28, RPL29, RPL3, RPL30, RPL32, RPL35, RPL35A, RPL36, RPL37A, RPL39, RPL4, RPL41, RPL5, RPL7, RPL8, RPL9, RPLP0, RPLP1, RPLP2, RPP25, RPP30, RPS11, RPS12, RPS13, RPS14, RPS15, RPS15A, RPS16, RPS17, RPS18, RPS19, RPS2, RPS20, RPS21, RPS23, RPS24, RPS25, RPS26, RPS27, RPS27L, RPS28, RPS29, RPS3, RPS3A, RPS4X, RPS5, RPS6, RPS6KB2, RPS8, RPS9, RREB1, RRP12, RSL24D1, RSRC2, RWDD1, S1PR5, SAFB, SAR1B, SARNP, SASH1, SCML4, SDHAF1, SEC24B, SEC31A, SFXN2, SGK1, SHMT1, SIRT1, SIRT4, SLC20A1, SLC25A28, SLC2A3, SLC35E1, SLC35E4, SLC46A1, SLC5A6, SMCO1, SMNDC1, SNRNP25, SNRPB, SOCS5, SON, SOX13, SOX2, SRP9, SRPK2, SRRM1, SRSF1, SRSF10, SRSF2, SRSF3, SRSF7, SS18L2, STAM, STYX, SYCP3, SYDE1, TAF11, TAF1D, TBC1D12, TCEAL8, TCEAL9, TCTA, TEAD1, TEFM, TFAM, TFAP2C, TFRC, TGIF1, THAP12, THEM4, TIGD3, TIMM10B, TIMM13, TIMM9, TLCD1, TMED5, TMEM45A, TMEM87B, TMEM92, TMSB10, TMX4, TNFAIP3, TOE1, TOMM5, TOMM7, TOMM70, TP53RK, TPM3, TPRKB, TRA2A, TRA2B, TRAPPC11, TRMT11, TRPM4, TSC22D4, TSR1, TUBB, TUBB2B, TUBB3, TUBB4A, TUBB4B, TVP23B, TXLNA, TXNIP, TXNRD1, UAP1, UBA2, UBA52, UBE2D1, UBE4A, UBL5, UCK1, UCK2, UFM1, UGGT1, ULK2, UPF3B, URB1, USP32, USP42, UTP23, UTP6, VASP, VDAC2, VENTX, VPS26A, VTA1, WAC, WDR55, WDR73, WDR83OS, WSB1, WWTR1, XRCC5, XYLB, YBX1, YBX3, YOD1, YTHDC1, ZNF100, ZNF114, ZNF217, ZNF257, ZNF260, ZNF268, ZNF317, ZNF347, ZNF350, ZNF44, ZNF48, ZNF518B, ZNF528, ZNF776, ZYX

Column: supp_gr.198044.115_Supplemental_Table_S2.xls-Supplemental_Table_S11-Unnamed_3
Caption: Supplemental Material
Genes (106): ALYREF, AQP3, ARMC5, ATG3, B2M, BCAS2, CCNA1, CD1D, CDKN1A, CHCHD2, CHCHD7, CLPX, DBI, DBR1, DLK2, DUXA, EIF1, EIF3H, FEM1B, GADD45B, GPBAR1, GPN3, GPX5, GSC, H1-2, H2AC19, H2BC21, HES2, HIPK3, ID1, ID2, ID3, IER3, IFT46, KDM4E, KHDC1, KLF17, KLF7, LEUTX, LGALS1, LRAT, LRATD1, MED26, MRPL18, MYADM, NGDN, ORC2, OVOL1, PCBP2, PCDH10, PCDH9, PDCD10, PIF1, PIMREG, PITX2, PLEKHO2, PLK2, PPP1CC, PPP4R3B, PRAME, PRAMEF10, PRAMEF11, PRAMEF12, PRAMEF19, PRAMEF2, PRAMEF20, PRR20C, PRR23A, RABIF, RALGPS2, RBBP6, RBM48, RBM7, RFPL4B, RSRP1, SALL4, SBDS, SEC24A, SLC30A1, SLC34A2, SLFN13, SMN2, SNAI1, SNIP1, SNRNP48, SNTB1, SNUPN, SPTY2D1, SRSF8, TFEB, TIMCC, TKTL1, TPT1, USP29, ZDHHC15, ZFP36, ZFP42, ZFYVE1, ZFYVE19, ZNF280A, ZNF296, ZNF436, ZNF669, ZNF878, ZSCAN4, ZSCAN5A

Column: supp_gr.198044.115_Supplemental_Table_S2.xls-Supplemental_Table_S15-Supplemental_Table_S15_Potential_TFs_identified_by_HOMER_based_on_the_monkey_individual-sample_dataset
Caption: Supplemental Material
Genes (47): AR, BCL6B, CLOCK, E2F4, ELF1, ELF5, ELK1, ELK4, ETS1, FOXJ1, FOXO1, GABPA, GATA5, GFI1B, HNF4A, HNF4G, HOXB13, KLF4, KLF5, LHX2, LHX3, MAFK, MAX, MEF2C, MYF5, MYOD1, MYOG, NR4A1, NR5A2, NRF1, PBX3, PITX1, REPIN1, RUNX2, SMAD2, SMAD3, SMAD4, SP1, SPDEF, STAT3, TBX5, TCF12, TCF3, TP53, USF1, YY1, ZBTB14

Column: supp_gr.198044.115_Supplemental_Table_S2.xls-Supplemental_Table_S15-Unnamed_1
Caption: Supplemental Material
Genes (41): BACH1, BMI1, CLOCK, DMBX1, DUX4, E2F4, ELF1, ELF5, ELK1, ELK4, ERG, ETS1, ETV1, FLI1, GABPA, HIF1A, IRF5, KLF5, MAX, MYB, MYBL1, NEUROD1, NFATC2, NKX2-2, NR5A2, NRF1, PAX7, PHOX2A, PRDM1, RUNX1, SMAD3, SP1, SPI1, TCF3, USF1, USF2, YY1, ZFX, ZIC3, ZNF143, ZNF711

Column: supp_gr.198044.115_Supplemental_Table_S2.xls-Supplemental_Table_S17-Supplemental_Table_S17_Edges_within_the_NP_network_of_monkey_based_on_the_individual_sample_dataset
Caption: Supplemental Material
Genes (672): ABCA1, ABI2, ABL1, ACAA2, ACD, ACTB, ACTN1, ACVR1B, ADAR, ADCY3, ADGRA3, AEBP2, AIMP1, AK5, AKAP6, AKT1, AKTIP, ALK, ANAPC5, ANP32A, AP1B1, AP1G1, AP1M1, AP2B1, APC2, APEX1, APOE, APPL2, ARF6, ARFRP1, ARHGEF12, ARHGEF7, ARRB1, ASAP2, ASF1A, ASF1B, ATF2, ATF3, ATP5F1C, ATP6V0E1, ATP6V1E1, ATXN1, ATXN2, ATXN7L3, AURKA, B4GALT1, BAIAP2, BAK1, BANP, BARD1, BCAR1, BCOR, BCS1L, BEX3, BIRC2, BIRC5, BLNK, BLOC1S2, BMP15, BMPR1B, BNIP3L, BPGM, BRCA1, BRCA2, BRMS1L, BSPRY, BTBD1, BTG3, C1QBP, C5AR1, CA12, CACYBP, CALM1, CAMK2G, CAPN1, CAPNS1, CASP6, CCNO, CCT3, CCT7, CD177, CD226, CD247, CD2BP2, CD9, CDC16, CDC25A, CDC37, CDC42, CDC5L, CDH5, CDK1, CDK4, CDK5RAP2, CDKN1B, CDKN2B, CFLAR, CHD3, CHEK1, CHM, CHMP2A, CHN2, CHORDC1, CLDN4, CLNS1A, CLSTN1, CLTC, CMKLR2, CNKSR2, COL4A2, COPS5, COPS6, COPS7B, CPAP, CPNE1, CREB1, CRIP1, CSE1L, CTBP2, CTCF, CTNNA1, CTNNA2, CTNNAL1, CTSC, CTSK, CTSL, CUL4A, CUX1, CXCR2, CYB5R1, CYFIP2, DAAM1, DAB1, DAB2, DAG1, DAPK3, DCAF6, DCLRE1C, DCP1A, DCP2, DCTN1, DDB1, DDX17, DEDD, DHX29, DHX9, DLAT, DLG1, DLGAP1, DNM2, DNMT1, DNMT3L, DOCK1, DOCK7, DOCK8, DOK5, DPCD, DPM2, DPPA2, DTNA, DTNBP1, DUSP1, DUSP10, DUSP22, DUSP7, DVL2, DYNLL1, EAPP, ECH1, EDA, EDAR, EDF1, EED, EEF1A1, EEF1D, EEF1G, EEF2K, EGLN1, EGR1, EHD2, EHHADH, EID1, EIF2B3, EIF2B5, EIF2S1, EIF2S2, EIF3A, EIF3B, EIF3D, EIF3J, EIF4A1, EIF4A2, EIF4E, EIF4E2, EIF4EBP1, EIF4G1, EIF6, ELF4, ELF5, ELP1, ENOX1, ENTPD6, EP300, EPB41, EPB41L1, EPS8, ERBB4, ERH, ESR2, ESRRA, EWSR1, EXOSC1, EXOSC4, EXOSC5, EXOSC8, EYA1, EYA2, F2, FADD, FBLN1, FBN2, FBXO34, FEZ2, FGF9, FGFR1, FGFR3, FHL3, FKBP3, FLNA, FOXH1, FOXO3, FUS, FYB1, FYN, FYTTD1, FZD5, G3BP2, GAB2, GABARAP, GADD45B, GAPDH, GATAD2B, GCH1, GDA, GDF9, GEMIN4, GEMIN7, GGA2, GIT1, GLCCI1, GLE1, GLS2, GMEB1, GNAI1, GNAI3, GNB3, GNG2, GORASP2, GPHN, GPR143, GPS1, GRB2, GRB7, GRHL1, GRIN2A, GRIN2B, GSK3B, GSTO1, GSTP1, GTF2H5, GTF3C1, HBP1, HDAC1, HDAC2, HDAC5, HDHD5, HEXA, HEY2, HGS, HIF3A, HIP1, HK1, HK2, HMGB1, HMGN1, HNF4A, HNRNPA1, HNRNPA2B1, HNRNPC, HNRNPD, HNRNPH1, HNRNPK, HOOK1, HOOK3, HSP90AB1, HSPA13, HSPA8, HSPA9, HSPB1, HSPD1, IDH3A, IDH3B, IGF1, IGF1R, IGFBP5, IL6, IL6R, IL6ST, IPO11, IPO5, IRAG1, IRF2, IRF2BP2, IRF3, IRF8, ITGB1, ITPR1, JAM2, KARS1, KAT2A, KATNB1, KCNIP4, KCTD13, KDM5A, KIT, KLF16, KLF5, KLHL3, KPNA1, KPNA2, KRAS, KRT18, LAMA1, LASP1, LDOC1, LEF1, LGALS8, LIMK1, LMO1, LOXL1, LSM10, LSM11, LSM2, LSM4, LSM5, LYN, MAD1L1, MAGEA4, MAGI2, MAGOHB, MAL2, MAN2A2, MAP2K1, MAP2K6, MAP2K7, MAP3K11, MAP3K2, MAP3K7, MAP6, MAPK14, MAPKAPK2, MAPKAPK3, MAPRE2, MAPT, MARK4, MBD2, MBD3, MCL1, MCM3, MCM3AP, MCM5, MDH2, MDK, MECP2, MED15, MET, MIF, MKI67, MKNK2, MLF1, MLLT6, MOS, MRE11, MRTFA, MSH2, MT2A, MXD1, MYH10, MYRIP, NAE1, NAP1L1, NAPA, NCALD, NCAN, NCOA2, NCOA3, NCOA6, NCOR1, NDUFB9, NEBL, NECAP1, NEK1, NEK6, NEK9, NFKBIA, NFYC, NIN, NME1, NMI, NONO, NPDC1, NPLOC4, NR1H2, NR3C1, NR4A1, NRBF2, NRDC, NRXN1, NTN1, NUP62, OTX2, OXT, PAFAH1B1, PAFAH1B3, PAIP1, PAPSS1, PCBP1, PCNA, PDCD6IP, PDZK1, PEA15, PEX14, PFDN4, PFDN5, PGM5, PGS1, PHC2, PIAS1, PIAS4, PIGA, PIK3CA, PKP2, PLAAT3, PLAUR, PLCG2, PLD2, PLEKHJ1, PLK1, PMAIP1, PMF1, POLA2, POLB, POLR2A, POLR2E, POLR2F, POLR2G, POU5F1, PPARGC1B, PPIB, PPIF, PPP1CA, PPP2CA, PPP2CB, PPP2R5A, PPP4C, PPP6C, PQBP1, PRKDC, PRMT2, PRMT5, PRP4K, PSEN1, PSMA1, PSMB1, PSMB2, PSMB3, PSMB7, PSMC5, PSMD11, PTBP1, PTPN1, PTPN12, PTPN13, PTPRB, PTPRM, PTTG1, RAB14, RAB1A, RAB27A, RAB5B, RABGGTB, RAC1, RACK1, RAF1, RAN, RANBP1, RAPGEF5, RARA, RASSF1, RAVER1, RBBP7, RBM10, RBMX, RBPMS, RCN1, RELN, REPS2, RFC2, RFC5, RGL2, RHPN2, RIC8A, RND1, RNF111, ROGDI, ROR2, RPA2, RPH3A, RPL18A, RPL26, RPL9, RPS15A, RPS27A, RPS3A, RPS6, RPS6KA1, RPS6KA3, RPS6KB1, RPS7, RTKN, RTN1, RUNX1T1, RWDD3, S100A14, SAMD8, SAP30, SAP30BP, SAT2, SATB1, SCHIP1, SENP2, SF1, SGCZ, SH2D3A, SH3D19, SH3GL3, SHBG, SHC1, SIN3A, SIRT1, SKAP2, SKIC2, SLC2A1, SLC3A2, SMAD2, SMAD3, SMAD4, SMAD7, SMARCA2, SMURF2, SNAPIN, SNRPA, SNRPB, SNRPC, SNRPD2, SNRPE, SNX2, SNX6, SPAG9, SPARC, SPHK1, SPTB, SQSTM1, SRF, SRPK1, STARD13, STEAP3, STK25, STK35, STRN, STX3, STX5, STXBP1, STXBP2, SUMO3, SUPT4H1, SUPT5H, SYK, SYTL2, SYTL4, TAF1D, TAF7, TANC1, TAX1BP1, TBL1X, TCL1A, TCL1B, TCOF1, TDG, TFAM, TFCP2L1, TFRC, TGFBR1, TGIF1, THAP11, THBS1, TIFA, TIMM13, TLE2, TNFRSF19, TNFRSF1B, TNIP2, TNPO1, TNPO3, TNRC6B, TOLLIP, TOMM20, TOMM22, TOMM34, TOPORS, TP53I3, TP63, TPRKB, TPST2, TRA2B, TRAF2, TRAF4, TRAPPC3, TRIM3, TRIM32, TTC27, TUBA4A, TUBB, TUBB3, TXN, TXNRD1, UBB, UBC, UBE2D3, UBE2I, UBE3C, UBE4A, UBQLN4, UCP2, VARS1, VCP, VDAC2, VPS33A, WASF1, WIPI1, WNK1, XPO1, XPO4, XRCC1, XRCC5, XRCC6, XRN1, XRN2, YAP1, YTHDC1, YWHAB, YWHAG, YWHAZ, ZBTB17, ZBTB22, ZFPM2, ZHX2, ZMYND11, ZNF408, ZNF652, ZNRD2, ZPR1

Column: supp_gr.198044.115_Supplemental_Table_S2.xls-Supplemental_Table_S17-Unnamed_1
Caption: Supplemental Material
Genes (662): ABL1, ABLIM1, ACP1, ACTN1, ACVR1B, ADAM9, ADD2, ADPGK, AKAP1, AKT1, AKT1S1, AKT2, AKTIP, ALDOA, ALK, AP1M1, APBA2, APC, APP, ARF5, ARFIP2, ARMCX3, ARPC3, ARRB1, ARSA, ASF1A, ATP5F1A, ATP5MF, ATP6V1E1, ATP6V1G1, ATRX, ATXN1, ATXN2, ATXN2L, AURKA, BAHD1, BAK1, BARD1, BCAR1, BCL10, BIN1, BMP6, BNIP3L, BRCA1, BRCA2, BRD7, BRME1, BTG3, BUB1, C11orf68, C1orf174, CA12, CALM1, CALM3, CAMK2G, CBX3, CCDC6, CCDC88A, CCT2, CCT5, CCT7, CD247, CD72, CD9, CDC20, CDC23, CDC25A, CDC42, CDC73, CDK1, CDK2, CDK4, CDK5RAP2, CDKN1A, CDKN1B, CDKN2B, CENPT, CFDP1, CFLAR, CHD4, CHML, CLK3, CLSPN, CLTC, CMKLR2, CNOT7, CNST, COL5A1, COPS5, COPS6, CPNE2, CPSF7, CRIPTO, CRY1, CSNK2A1, CSRP2, CST3, CTBP2, CTDSP1, CTNNA1, CTNNBIP1, CTSL, CUL5, CUX1, CXADR, CYP11A1, DAB2, DAXX, DCAF6, DCLRE1A, DCP1A, DDX17, DDX24, DEDD, DEDD2, DHX9, DIABLO, DLC1, DLG1, DMD, DNER, DNMT1, DOCK1, DOK5, DPM3, DPP7, DPPA2, DSC2, DSCAML1, DTNA, DTX2, DUSP1, DVL2, DYNLL1, EDAR, EED, EEF1A1, EEF1D, EEF1G, EEF2K, EFNA1, EGLN1, EHMT2, EIF2B5, EIF2S1, EIF2S2, EIF3E, EIF3G, EIF3J, EIF3K, EIF3L, EIF4A1, EIF4EBP1, EIF4ENIF1, EIF4G1, EIF4G2, ELF5, ELK3, ELMO1, ELP1, EMG1, EP300, EPAS1, EPB41, EPN2, ERBB3, ERH, ESR2, ESRRA, ESRRG, ETF1, EWSR1, EXOC7, EXOSC4, EXOSC8, F2RL1, FAM193B, FBLN5, FBXO28, FBXO4, FCGR2B, FGFR2, FGFR3, FHIP1B, FHL3, FIS1, FLNA, FN1, FOXO3, FUNDC2, FUS, FYN, GABARAP, GADD45GIP1, GAPDH, GATA3, GATAD2B, GDF9, GDI1, GEMIN4, GFER, GGCX, GIT1, GIT2, GKAP1, GM2A, GNA13, GNAI1, GNAI3, GNAS, GNG5, GOLGA5, GOT2, GPBP1, GRB2, GRB7, GRHL3, GRIN2B, GTF2H2, HACL2, HBEGF, HCFC1, HDAC1, HDAC2, HDDC3, HERPUD1, HEY2, HINFP, HIP1, HK1, HMGB1, HMGN1, HNF4A, HNRNPA1, HNRNPAB, HNRNPC, HNRNPD, HNRNPH1, HNRNPK, HNRNPL, HNRNPR, HOOK2, HOOK3, HSP90AB1, HSPA1A, HSPA8, HSPB1, HSPD1, HSPE1, HSPH1, IDH3B, IFT57, IGF1R, IGFBP3, IGFBP6, IKBKG, IL15RA, IL6R, IL6ST, ING3, IPO11, IPO5, IPO8, IRF2, IRF3, IRF8, ITGA4, ITGB1, ITPR1, ITSN1, JAM3, KALRN, KARS1, KCNAB2, KCNJ6, KCTD5, KHDRBS1, KIF20B, KIF3A, KIT, KLF8, KPNA3, KRAS, KRT18, KRT8, LAMA1, LAMP1, LARS1, LDHA, LEF1, LMO7, LSM3, LSM5, LYN, M6PR, MACROH2A1, MADD, MAGED1, MAP2K1, MAP2K7, MAP3K2, MAP3K4, MAP3K8, MAP4, MAPK1, MAPK14, MAPRE1, MAPRE3, MAPT, MATR3, MBD2, MBD3, MCL1, MCM3AP, MCM4, MCM7, MDK, MED14, MED15, MED25, MED31, MED8, MEF2A, METTL1, MFAP2, MKNK1, MKNK2, MLLT3, MPDZ, MPZL1, MRE11, MRPL28, MRPS34, MSH6, MVD, MXD1, MYC, MYCN, MYH9, MYL6, MYO9A, NAA10, NCBP1, NCKAP1, NCOA2, NCOA3, NCOA4, NCOA6, NCOR1, NDUFB3, NECAP2, NEFH, NEK1, NELFE, NF2, NFATC2, NFKBIA, NGEF, NLE1, NME1, NMI, NOC4L, NPAS2, NPDC1, NR1H2, NR3C1, NR4A1, NRG4, NSMAF, NUCKS1, NUDT5, NUP42, NUP85, OLA1, OS9, OTULIN, OXT, PAFAH1B1, PAFAH1B3, PAK4, PAK6, PARD6G, PCBP1, PCNA, PCSK5, PDHA1, PDK1, PDK4, PDZK1, PEA15, PFN1, PGAM1, PGLS, PHC2, PIAS4, PIGQ, PIK3C2B, PIK3R3, PKIG, PLAUR, PLCE1, PLCG2, PLD2, PLEKHF2, PLK3, PLRG1, PLS3, PLXNB1, PMF1, PNN, PNO1, POLB, POLD3, POLR1H, POLR2F, POLR2G, POU5F1, PPA1, PPARA, PPARGC1B, PPIB, PPP1R16A, PPP1R3A, PPP1R8, PPP2R2D, PREP, PRKAR2A, PRKCI, PRKCQ, PRKCZ, PRKDC, PRKRA, PRMT2, PSEN2, PSMB1, PSMB2, PSMB3, PSMB7, PSMD2, PTEN, PTPN1, PTPN13, PTPN14, PTPRB, PTPRM, PTTG1, PUF60, QKI, RAB14, RAB1A, RAB27A, RACK1, RAD23A, RAD50, RAF1, RAN, RANBP1, RANBP2, RAP2B, RARA, RASSF1, RBBP7, RBBP8, RBM7, RBM8A, RBMX, RBPMS, RCC1, RELA, RELN, RFC3, RFC4, RGS10, RGS16, RHOA, RHOG, RIN2, RNF111, RNF139, RNF5, ROR2, RPA2, RPH3A, RPL12, RPL13, RPL18A, RPL21, RPL22, RPL36, RPL7, RPS27A, RPS3, RPS3A, RPS6KA1, RPS6KB1, RPS6KB2, RUNX1T1, RUVBL2, S100A16, S100A6, SALL2, SAP130, SAP30, SAP30BP, SCARB1, SCMH1, SCP2, SDC4, SDHAF2, SEC14L1, SECISBP2, SENP2, SERPINB9, SH3GL3, SHBG, SHC1, SHC4, SIN3A, SIRT1, SIRT6, SIX2, SKIC2, SKP2, SLC25A3, SLC25A4, SLC37A1, SLC7A8, SLCO1A2, SMAD2, SMAD3, SMAD4, SMAD7, SMARCA2, SMARCC2, SMURF2, SNAPIN, SNRPA, SNRPB, SNRPD2, SNRPD3, SNRPE, SNRPG, SNU13, SOX2, SOX30, SP1, SPATA2, SPRY2, SPTB, SQSTM1, ST13, STIP1, STK11, STK35, STK40, STMN1, STOM, STX4, STXBP1, SUMO1, SUMO3, SUPT5H, SUZ12, SYK, SYT2, SYTL2, SYTL4, TACC3, TAF9, TAX1BP1, TBC1D8, TBL1XR1, TCEA1, TCF3, TDG, TEAD4, TEK, TFB2M, TFE3, TGFBR1, TGIF1, TGS1, TIAM1, TIFA, TIMM8A, TINF2, TK1, TNFAIP3, TNPO1, TOE1, TOLLIP, TOM1L1, TOMM20, TOP3B, TP53BP2, TP53RK, TPD52, TRA2A, TRA2B, TRAF2, TRAF4, TRAPPC6A, TRIM24, TRIM27, TRIM29, TRIM5, TRIR, TRPC3, TSC22D4, TUBA4A, TUBB, TUBB3, TXNL4A, TYROBP, U2AF1, UBA2, UBA52, UBASH3A, UBASH3B, UBB, UBC, UBE2D3, UBE2I, UBE2K, UBE3A, UBP1, UBQLN4, UBXN11, UCHL1, UFD1, UHRF2, UNC5C, UQCRB, VAMP8, VCL, VCP, VDAC2, VLDLR, VPS11, VPS28, VPS39, VSTM2L, WARS1, WASF1, WDR77, WEE1, XPC, XPO1, XRCC1, XRCC5, XRCC6, XRN1, YBX1, YWHAE, YWHAG, YWHAZ, ZBTB44, ZHX1, ZHX2, ZHX3, ZMYND11, ZNF250

Column: supp_gr.198044.115_Supplemental_Table_S2.xls-Supplemental_Table_S19-Supplemental_Table_S19_Edges_within_the_feedback_loops_of_monkey_based_on_the_individual_sample_dataset
Caption: Supplemental Material
Genes (61): ABL1, ACVR1B, AKT1, ANAPC5, ATXN1, BCAR1, BRMS1L, CASP6, CD247, CDKN1B, CFLAR, DAB2, DCAF6, DNMT1, DVL2, EED, EP300, FBXO34, FOXH1, FOXO3, FYN, GRB2, GRB7, HDAC1, HDAC2, HEY2, HNF4A, LEF1, MAPK14, MBD3, MXD1, NEK6, NR4A1, PCNA, PIAS4, PTPN12, RACK1, RAF1, RAN, RBBP7, RNF111, RPS27A, RUNX1T1, SAP30, SHC1, SIN3A, SMAD2, SMAD4, SMAD7, SMURF2, SQSTM1, STK35, TGFBR1, TIFA, TRAF2, TUBB, UBB, WASF1, XRCC5, XRCC6, YWHAZ

Column: supp_gr.198044.115_Supplemental_Table_S2.xls-Supplemental_Table_S19-Unnamed_1
Caption: Supplemental Material
Genes (57): ABL1, ATXN1, BCAR1, CDKN1B, CFLAR, DAB2, DNMT1, DVL2, EED, ESR2, FOXO3, FYN, GRB2, GRB7, GRIN2B, HDAC1, HDAC2, HEY2, HNF4A, LEF1, MAPK14, MAPT, MBD3, MXD1, NCOA6, NR4A1, PCNA, PIAS4, PSEN2, PTPN1, RAF1, RBBP7, RNF111, RPS27A, RUNX1T1, SAP30, SHC1, SIN3A, SMAD2, SMAD4, SMAD7, SMURF2, SQSTM1, STK35, SYK, TEK, TGFBR1, TGIF1, TIFA, TRAF2, TUBB, UBA52, UBB, XRCC5, XRCC6, YWHAZ, ZBTB44
